Paper: PMC12612520
Gene lists read by software from the paper's tables and supplementary files (Rummagene). Names were converted to human gene symbols, whatever the organism studied; row order is not kept.

Column: sj-docx-1-tah-10.1177_20406207251389815.docx-7-Unnamed_0
Genes (19): SRSF2 SF3B1 BCOR NRAS U2AF1 KRAS RAD21 TET2 GATA2 STAG2 KIT ASXL1 EZH2 RUNX1 NPM1 WT1 PTPN11 IDH1 SMC3
